Gene lists read by software from the paper's tables and supplementary files (Rummagene). Names were converted to human gene symbols, whatever the organism studied; row order is not kept.

Genes (5): CAT, FUT1, LIPG, PPOX, PRODH
Column: plants-11-00628.nxml--Unnamed_0

Paper: PMC8912588
